Gene lists read by software from the paper's tables and supplementary files (Rummagene). Names were converted to human gene symbols, whatever the organism studied; row order is not kept.

Genes (6): CXCL8, CXCL1, CXCL16, CXCL12, CXCL14, CXCL13
Column: ijms-26-08715.nxml-Table_2-Chemokine

Paper: PMC12429281
